Gene lists read by software from the paper's tables and supplementary files (Rummagene). Names were converted to human gene symbols, whatever the organism studied; row order is not kept.

Genes (7): RBMS3, ARHGAP39, ROBO2, ADH6, ADH1C, ATP2A3, ADH1B
Column: nihms-1509634.nxml--Unnamed_5
Caption: p < 5E-8 association in the ADH gene cluster on chromosome 4 (Figure 1; **Table 2**)  Top 10 loci from the meta-analyses of alcohol dependence by ancestryGeneRBMS3ADH1BADH1C(ADH region)--ARHGAP39ROBO2ADH6ATP2A3DRAIC

Genes (38): ATP2A3, C8orf82, CAMK2N1, SHISAL2B, ZFYVE21, ADH1A, MRRF, DHX58, HSD3B2, FOXA1, ADH1B, SPTLC3, PNKP, LMNA, DYNLRB2, GPR63, HAO2, SREK1IP1, PAPSS1, CDH7, RLBP1, SERINC2, CYP2S1, FUZ, PBX1, C1D, MKKS, TGFB1I1, MED22, ADH6, TAS1R3, TPD52L3, FAM43B, ZNF683, NYAP2, BPTF, IL33, SLX4IP
Column: NIHMS1509634-supplement-ST.xlsx-S5_Top_20_genes-Supplementary_Table_S5_Top_20_gene-level_associations_by_ancestry
Caption: The trans-ancestral discovery meta-analysis of GWAS of AD in 28 cohorts (Table 1; **Supplementary Table S1**)

Genes (39): ZNF683, FUZ, CAMK2N1, SLX4IP, PAPSS1, PNKP, ADH6, TGFB1I1, TPD52L3, HSD3B2, DYNLRB2, GPR63, MRRF, ZNF595, FAM43B, ZFYVE21, NYAP2, SPTLC3, BPTF, CDH7, DHX58, SHISAL2B, IL33, TAS1R3, SREK1IP1, C1D, CYP2S1, ATP2A3, C8orf82, ADH1A, SERINC2, LMNA, ADH1B, MED22, PBX1, MKKS, RLBP1, FOXA1, HAO2
Column: NIHMS1509634-supplement-ST.xlsx-S5_Top_20_genes-Unnamed_1
Caption: The trans-ancestral discovery meta-analysis of GWAS of AD in 28 cohorts (Table 1; **Supplementary Table S1**)

Genes (6): CADM2, ADH1C, DIPK1C, GCKR, KLB, ADH5
Column: NIHMS1509634-supplement-ST.xlsx-S7_AD_v_Consumption_SNPS-Unnamed_15
Caption: The trans-ancestral discovery meta-analysis of GWAS of AD in 28 cohorts (Table 1; **Supplementary Table S1**)

Paper: PMC6430207
